Gene lists read by software from the paper's tables and supplementary files (Rummagene). Names were converted to human gene symbols, whatever the organism studied; row order is not kept.

Genes (15): CD28, CD4, CD40LG, FASLG, GNLY, GZMB, GZMM, IL2RA, IL7R, KLRB1, KLRD1, KLRF1, LCK, PTPRC, TBX21
Column: 41590_2022_Article_1329.pdf-2-Unnamed_0

Genes (10): CD36, CD83, CD86, IL1B, IL23A, ITGAM, NFKB1, PTGS2, TLR2, TLR4
Column: 41590_2022_Article_1329.pdf-3-CCL2

Paper: PMC9747610
